Paper: PMC9354703
Gene lists read by software from the paper's tables and supplementary files (Rummagene). Names were converted to human gene symbols, whatever the organism studied; row order is not kept.

Column: can-22-0446_table_s8_suppst8.xlsx-Table_S8-Protein
Caption: Click here for additional data file
Genes (141): A1CF, ACO1, ANKHD1, BOLL, CBX8, CELF1, CELF4, CELF5, CELF6, CNOT4, CPEB1, CPEB2, CPEB4, DAZ3, DAZAP1, EIF2S1, EIF4B, EIF4G2, ELAVL4, ENOX1, ESRP1, ESRP2, EWSR1, FMR1, FUBP1, FUBP3, FUS, FXR1, FXR2, G3BP2, HNRNPA0, HNRNPA1, HNRNPA1L2, HNRNPA2B1, HNRNPC, HNRNPCL1, HNRNPD, HNRNPDL, HNRNPF, HNRNPH1, HNRNPH2, HNRNPK, HNRNPL, HNRNPLL, HNRNPR, HNRNPU, IGF2BP1, IGF2BP2, IGF2BP3, ILF2, KHDRBS1, KHDRBS2, KHDRBS3, KHSRP, LIN28A, MATR3, MBNL1, MEX3B, MSI1, NONO, NOVA1, NUP42, PABPC1, PABPC3, PABPC4, PABPC5, PABPN1, PCBP1, PCBP2, PCBP3, PPRC1, PTBP1, PTBP3, QKI, RALY, RBFOX1, RBFOX2, RBFOX3, RBM15B, RBM22, RBM23, RBM24, RBM25, RBM28, RBM3, RBM38, RBM4, RBM41, RBM42, RBM45, RBM46, RBM47, RBM4B, RBM5, RBM6, RBM8A, RBMS1, RBMS2, RBMS3, RBMX, RBMY1A1, RC3H1, SAMD4A, SART3, SERPINH1, SF1, SF3B4, SFPQ, SNRNP70, SNRPA, SNRPB2, SRSF1, SRSF10, SRSF11, SRSF2, SRSF3, SRSF4, SRSF5, SRSF7, SRSF8, SRSF9, SYNCRIP, TAF15, TARDBP, TIA1, TRA2A, TRNAU1AP, TUT1, U2AF2, UNK, UQCC1, YBX1, YBX2, YBX3, YTHDC1, ZC3H10, ZC3H14, ZCRB1, ZFP36, ZNF326, ZNF638

Column: can-22-0446_table_s8_suppst8.xlsx-Table_S8-Target; can-22-0446_table_s9_suppst9.xlsx-Table_S9-Target; can-22-0446_table_s9_suppst9.xlsx-Table_S9-gene_name
Caption: Click here for additional data file
Genes (10): AFMID, CCND3, HNRNPC, IP6K2, MTUS1, PTK2, RRAS2, SRP68, SRPK2, UNKL

Column: can-22-0446_table_s7_suppst7.xlsx-S7_Genes__AS_in_2_algorithms-Genes
Caption: Click here for additional data file
Genes (69): ACOT2, AFMID, ALDH3A1, AMOTL1, ANK3, ANKIB1, ANKRD11, ARHGEF2, CAMLG, CCDC50, CCDC51, CCND3, CEBPZ, CNOT2, CPNE7, CRLF1, DDX60L, ENTPD6, FAM47E-STBD1, FAXDC2, GAR1, GLUL, GPSM2, GRB7, GREB1, HNRNPC, HRAS, IER2, IP6K2, KLHDC3, LSM14B, MAN2C1, MORF4L1, MTUS1, NDUFAF6, NEBL, NEDD4L, NUMA1, NUP58, PCDH1, PEDS1, POLR2J3, POMT2, PRPF38B, PTK2, RAB1A, RCC1, RCC1L, REEP4, RPL27, RPL29, RPL37, RPL9, RRAS2, SEMA4B, SLC10A3, SPG7, SRP68, SRRM2, STAG2, TFPI, TMEM217, TRIM34, TRNAU1AP, TSC22D3, TUT4, UNKL, XRCC3, ZFTRAF1

Column: can-22-0446_table_s9_suppst9.xlsx-Table_S9-Protein
Caption: Click here for additional data file
Genes (140): A1CF, ACO1, ANKHD1, BOLL, CBX8, CELF1, CELF4, CELF5, CELF6, CNOT4, CPEB1, CPEB2, CPEB4, DAZ3, DAZAP1, EIF2S1, EIF4B, EIF4G2, ELAVL4, ENOX1, ESRP1, ESRP2, EWSR1, FMR1, FUBP1, FUBP3, FUS, FXR1, FXR2, G3BP2, HNRNPA0, HNRNPA1, HNRNPA1L2, HNRNPA2B1, HNRNPC, HNRNPCL1, HNRNPD, HNRNPDL, HNRNPF, HNRNPH1, HNRNPH2, HNRNPK, HNRNPL, HNRNPLL, HNRNPR, HNRNPU, IGF2BP1, IGF2BP2, IGF2BP3, ILF2, KHDRBS1, KHDRBS2, KHDRBS3, KHSRP, LIN28A, MATR3, MBNL1, MSI1, NONO, NOVA1, NUP42, PABPC1, PABPC3, PABPC4, PABPC5, PABPN1, PCBP1, PCBP2, PCBP3, PPRC1, PTBP1, PTBP3, QKI, RALY, RBFOX1, RBFOX2, RBFOX3, RBM15B, RBM22, RBM23, RBM24, RBM25, RBM28, RBM3, RBM38, RBM4, RBM41, RBM42, RBM45, RBM46, RBM47, RBM4B, RBM5, RBM6, RBM8A, RBMS1, RBMS2, RBMS3, RBMX, RBMY1A1, RC3H1, SAMD4A, SART3, SERPINH1, SF1, SF3B4, SFPQ, SNRNP70, SNRPA, SNRPB2, SRSF1, SRSF10, SRSF11, SRSF2, SRSF3, SRSF4, SRSF5, SRSF7, SRSF8, SRSF9, SYNCRIP, TAF15, TARDBP, TIA1, TRA2A, TRNAU1AP, TUT1, U2AF2, UNK, UQCC1, YBX1, YBX2, YBX3, YTHDC1, ZC3H10, ZC3H14, ZCRB1, ZFP36, ZNF326, ZNF638

Column: can-22-0446_table_s5_suppst5.xlsx-Table_S5_MCF10A-gene_name
Caption: Click here for additional data file
Genes (1939): AACS, AARS1, AATF, ABCA2, ABCA7, ABCB7, ABCB8, ABCC1, ABCC3, ABCD3, ABCE1, ABCF1, ABHD12, ABHD17A, ABHD5, ABLIM1, ACAD8, ACADVL, ACAT1, ACIN1, ACLY, ACOT9, ACP1, ACSF2, ACSL3, ACTB, ACTG1, ACTMAP, ACTR3, ADAM8, ADAM9, ADCK5, ADCY3, ADD1, ADD3, ADGRA2, ADGRG1, ADGRG6, ADH5, ADM, ADPRHL1, ADTRP, AFAP1L1, AFMID, AGAP3, AGPAT2, AGTRAP, AHSA1, AIG1, AIMP1, AIRIM, AKAP12, AKAP9, AKIP1, AKR1A1, AKR1B1, AKR1C2, AKR1C3, AKT1, ALDH3A1, ALDH3A2, ALOX5AP, ALS2CL, AMFR, AMIGO2, AMMECR1L, AMOTL1, AMZ2, ANAPC5, ANGPTL4, ANKFY1, ANKLE2, ANKMY1, ANKRD11, ANKRD6, ANKRD65, ANKRD9, ANLN, ANO8, ANO9, ANP32A, ANP32E, ANPEP, ANXA1, ANXA2, ANXA3, ANXA4, ANXA5, ANXA6, ANXA8, AP1S2, AP2B1, AP2M1, AP2S1, APEH, APH1A, APLP2, APOL2, APP, ARAP2, ARF4, ARFIP1, ARFRP1, ARG2, ARHGAP12, ARHGAP22, ARHGAP45, ARHGDIA, ARHGDIB, ARHGEF1, ARHGEF11, ARHGEF2, ARHGEF28, ARHGEF3, ARHGEF39, ARHGEF7, ARID1B, ARID2, ARL1, ARL10, ARLN, ARMC5, ARMH3, ARPC2, ARVCF, ASAH1, ASAH2B, ASAP1, ASAP2, ASCC3, ASPH, ASS1, ASXL1, ATG12, ATG4B, ATG7, ATIC, ATP1A1, ATP1B3, ATP2A1, ATP2A2, ATP5F1A, ATP5F1B, ATP5F1C, ATP5F1D, ATP5ME, ATP5MJ, ATP6V0E1, ATP8B1, ATP8B2, AUH, AUP1, AURKA, AUTS2, B2M, B3GAT3, B3GLCT, B3GNT4, B3GNT5, B4GALT3, B4GALT6, BAG1, BAG6, BAHCC1, BAIAP2, BANF1, BANP, BAZ1A, BAZ2A, BBIP1, BBS2, BCAM, BCAP31, BCAR3, BCAS4, BCCIP, BCL2L11, BCL2L13, BCL6, BCLAF1, BCORL1, BDH1, BDNF, BET1, BFAR, BICDL2, BIRC5, BIRC6, BMP2K, BNIP2, BNIP3, BOLA1, BPNT1, BRD4, BRD8, BRF1, BRIX1, BRME1, BROX, BSG, BTF3, BTG3, BTN3A3, BUD31, BZW1, C11orf58, C12orf75, C15orf40, C1orf116, C1orf159, C1orf174, C1orf35, C1orf56, C1orf74, C3, C3orf18, C5AR1, C6orf132, CA12, CA13, CABYR, CACNB3, CACYBP, CALCOCO1, CALD1, CALM1, CALM3, CALR, CAMSAP3, CAMTA2, CANT1, CANX, CAP1, CAPG, CAPN1, CAPN2, CAPN7, CAPNS1, CAPRIN1, CAPZA1, CARD14, CARD19, CARD8, CARMIL2, CASP2, CASP6, CASP8, CAST, CATSPER1, CAVIN3, CBLN3, CBX3, CC2D1A, CC2D1B, CCDC159, CCDC34, CCDC50, CCDC74A, CCDC85C, CCDC88A, CCDC88C, CCDC90B, CCDC92, CCNB1, CCNB1IP1, CCND3, CCNE2, CCNG1, CCNG2, CCNI, CCNL2, CCT2, CCT5, CCT6A, CCT7, CCT8, CCZ1, CD151, CD44, CD46, CD47, CD63, CD81, CD9, CD99L2, CDC123, CDC14B, CDC20, CDC25B, CDC42SE1, CDC6, CDCA7, CDH3, CDK19, CDK5RAP2, CDK7, CDKN2C, CDNF, CDS2, CELF1, CENPE, CENPN, CENPW, CENPX, CEP164, CEP170B, CEP44, CEP57, CEP72, CEP85, CEP89, CERS2, CERT1, CES1, CFL1, CHADL, CHD3, CHD7, CHIC1, CHLSN, CHMP7, CHST4, CHTF18, CHTOP, CIDEB, CIP2A, CLASP1, CLDN4, CLK1, CLOCK, CLPTM1, CLSTN1, CLSTN3, CLTC, CMAS, CNBP, CNDP2, CNIH4, CNNM2, CNOT2, CNOT3, CNOT8, CNPPD1, CNPY4, CNTLN, CNTRL, COA4, COA6, COA7, COBLL1, COG5, COL16A1, COL18A1, COL27A1, COL4A2, COL8A1, COLGALT1, COPA, COPG1, COPS7B, COPS8, COQ8A, COQ8B, CORO2B, COTL1, COX4I1, COX6C, COXFA4, CPNE7, CRADD, CRBN, CREB3L4, CREM, CRIM1, CRLF1, CRTC2, CRYBG1, CRYBG2, CRYBG3, CSDE1, CSF3, CSK, CSNK1D, CSNK1G3, CSNK2A1, CSTB, CSTF3, CTBP1, CTCF, CTNNA1, CTNNB1, CTPS1, CTSB, CTSC, CUL9, CUTA, CUX1, CYB561, CYB561A3, CYB5R3, CYBA, CYC1, CYFIP1, D2HGDH, DAAM1, DALRD3, DAPK1, DARS2, DBI, DBN1, DBP, DCAF13, DCAF15, DCAF17, DCBLD1, DCN, DCTD, DDB1, DDX1, DDX10, DDX11, DDX17, DDX23, DDX27, DDX31, DDX3X, DDX41, DDX42, DEAF1, DEGS1, DENND4A, DENND5B, DENND6A, DEPDC1, DERA, DGKA, DGKD, DGKE, DGKZ, DGLUCY, DHRS3, DHRS4, DHX16, DHX32, DIAPH1, DLC1, DLD, DLG1, DLGAP3, DLGAP4, DLK2, DLX3, DMKN, DNAAF5, DNAH11, DNAJB1, DNAJB6, DNAJC17, DNAJC21, DNAJC22, DNASE1, DNASE1L1, DNER, DNM1, DNM1L, DNMBP, DNPH1, DOCK6, DOCK8, DOK7, DOP1A, DPM1, DRAP1, DRC4, DSC2, DST, DTL, DUOX1, DUSP11, DUSP3, DUSP4, DUT, DYM, DYNC1H1, DYNC1I2, DYNC2I2, DYNLL1, DYNLT3, DYRK1B, E2F4, EDN1, EEF1A1, EEF1D, EEF2KMT, EFEMP1, EFNA1, EFTUD2, EGFR, EHBP1L1, EHD1, EHF, EIF1, EIF2AK3, EIF3A, EIF3B, EIF3C, EIF3CL, EIF3D, EIF3E, EIF3F, EIF3G, EIF3H, EIF3I, EIF3K, EIF3M, EIF4A3, EIF4B, EIF4E2, EIF4G1, EIF4H, EIF5, EIF5A, ELF1, ELF2, ELMO3, ELOB, ELP5, EMC4, EME1, EME2, EML4, EMP3, ENAH, ENKD1, ENO1, ENO2, ENOSF1, ENTPD6, ENY2, EPAS1, EPB41, EPB41L4A, EPB41L5, EPHA1, EPHB4, EPRS1, EPS8L1, EPS8L2, ERAP1, ERBB2, ERCC1, ERCC6L2, ERGIC1, ERICH5, ERLIN2, ERP29, ERVMER34-1, ESPN, ESRP1, ESYT2, ETFA, EVA1A, EVL, EWSR1, EXOC3, EXOG, EXOSC10, F3, F8, FAIM, FAM131A, FAM13A, FAM149B1, FAM171A2, FAM174C, FAM177A1, FAM216A, FAM219B, FAM53C, FANCA, FAR2, FASN, FAXDC2, FBL, FBLIM1, FBLN1, FBRSL1, FBXL20, FBXL3, FBXO2, FBXO32, FBXO38, FBXO42, FBXW11, FBXW8, FDFT1, FDPS, FERRY3, FEZ1, FGF2, FGFR1OP2, FGFR2, FGFR3, FHL2, FHOD3, FICD, FIZ1, FKBP14, FKBP15, FLAD1, FLII, FLNA, FLNB, FLVCR1, FLYWCH1, FMN1, FMNL1, FN1, FNBP1, FOXJ2, FOXK2, FPGS, FRG1, FRMD3, FRMD6, FSCN1, FTH1, FTSJ3, FUBP1, FURIN, FUS, FXYD5, FZR1, G3BP1, G6PD, GAA, GABPB1, GALNS, GANAB, GAPDH, GAS6, GDPD5, GET3, GFUS, GGCX, GGH, GGNBP2, GIN1, GINM1, GJB4, GLI3, GLMP, GLS, GLUL, GMNN, GMPR2, GNA11, GNAL, GNAS, GNB1, GNL3L, GOLGA2, GOLGA7, GOLIM4, GOLM1, GORAB, GPAT2, GPAT4, GPATCH1, GPBP1L1, GPC1, GPC6, GPR155, GPRC5B, GPRIN1, GPSM2, GPX4, GRAMD1A, GRAMD1C, GREB1, GRK6, GRN, GRPEL1, GRSF1, GSDMD, GSPT1, GSR, GSTO1, GSTP1, GSTZ1, GTF2F2, GTF2I, GTF2IRD2B, GTPBP1, GTPBP3, GTPBP4, GUK1, GYS1, H2AZ1, H2BC18, HACL2, HARBI1, HARS1, HAX1, HBP1, HDAC2, HDAC3, HDAC7, HDGFL2, HDLBP, HEATR4, HECW1, HERC2, HHAT, HIKESHI, HINT1, HIRIP3, HK1, HMCES, HMG20B, HMGA2, HMGB1, HMGCS1, HMGN2, HMGN3, HMOX2, HNRNPA1, HNRNPA2B1, HNRNPC, HNRNPD, HNRNPDL, HNRNPF, HNRNPH1, HNRNPM, HNRNPU, HNRNPUL1, HOMER2, HPS1, HPS3, HRAS, HS1BP3, HSBP1L1, HSD11B1, HSD17B1, HSF1, HSP90AA1, HSP90AB1, HSPA4, HSPB1, HSPD1, HSPH1, HTATIP2, HYCC1, HYOU1, IAH1, IDH1, IDH3G, IER2, IFI16, IFI27, IFI27L1, IFIH1, IFT172, IGFBP7, IKBKG, IL17D, IL17RA, IL1R1, IL7, ILF2, ILF3, IMMT, IMP4, IMPA1, IMPA2, IMPDH1, IMPDH2, ING5, INO80D, INPP4B, INPPL1, IP6K2, IPO5, IQCE, IQGAP1, IRAK1, IRAK1BP1, IRF3, ISCA2, ISCU, ISG20L2, ISOC2, ITGA3, ITGA5, ITGA6, ITGAE, ITGAV, ITGB2, ITGB4, ITGB7, ITPR3, IVNS1ABP, JAM3, JMJD8, JPH2, JRK, JUP, KANSL1L, KATNBL1, KCNAB2, KCTD3, KDM1A, KDM2B, KDM5B, KDM6A, KIAA0319L, KIAA0930, KIAA1191, KIAA1217, KIAA1671, KIAA1958, KIF13B, KIF20A, KIF21A, KIF22, KIF23, KIF26A, KIN, KITLG, KLC3, KLC4, KLHDC2, KLHL24, KMT2C, KMT5B, KMT5C, KNSTRN, KPNA2, KRI1, KRT10, KRT16, KRT18, KRT5, KRT6A, KRT6B, KRT7, KRT8, KRTCAP3, KTN1, LAMA3, LAMB2, LAMC1, LAMC2, LAMP1, LAMTOR2, LAP3, LARP1, LAS1L, LCLAT1, LDHA, LEMD3, LETM2, LGALS1, LGALS3BP, LIAS, LIG1, LIG4, LIMCH1, LIMD2, LIMK2, LIMS1, LIN9, LLGL1, LLGL2, LMAN2, LMNA, LMNB1, LMTK1, LNPK, LOX, LPCAT3, LPIN1, LRAT, LRIG1, LRP1, LRPAP1, LRRC14, LRRC27, LSM14A, LSM14B, LSS, LTAP1, LTBP1, LTBP3, LTBR, LTO1, LUC7L, LYN, LYRM2, LYSMD2, LYSMD4, LZTS2, MACF1, MACO1, MACROH2A1, MAD2L1, MAD2L1BP, MAF1, MANF, MANSC1, MAP1LC3B, MAP3K11, MAP3K20, MAP3K3, MAP3K5, MAP3K7, MAP3K9, MAP7D1, MAPK1IP1L, MAPK7, MAPK8, MAPKAP1, MAPKAPK2, MAPRE1, MAPRE3, MARCHF7, MARCHF9, MARK2, MARK3, MAT2A, MATCAP1, MATCAP2, MBD1, MBD2, MBOAT2, MBOAT7, MBTPS1, MCC, MCF2L2, MCFD2, MCM4, MCM7, MCM9, MCRS1, MCTP1, MCTS1, MDFI, MDH1, MDH2, ME2, MECOM, MED12L, MED13L, MED16, MED23, MEF2D, MEGF6, MEGF8, MEIS2, MELTF, METAP2, METRN, METTL17, METTL5, MFF, MFGE8, MFN2, MFSD6, MFSD8, MGAT1, MGAT4B, MGRN1, MGST1, MGST2, MIA3, MICAL2, MICOS13, MID1IP1, MIF4GD, MINDY1, MINDY3, MINPP1, MKRN1, MKRN2OS, MKS1, MLF2, MLPH, MLXIP, MME, MMP14, MMP19, MMP25, MOK, MON1A, MORF4L1, MOV10, MPI, MPP2, MPPE1, MPRIP, MRE11, MRFAP1, MRM3, MROH1, MRPL1, MRPL13, MRPL15, MRPL16, MRPL21, MRPL23, MRPL37, MRPL4, MRPL51, MRPL55, MRPS15, MRPS18C, MRPS25, MSN, MSRA, MSX1, MT1F, MT2A, MTBP, MTDH, MTFR1, MTHFD1L, MTHFD2L, MTM1, MTMR10, MTMR11, MTMR7, MTO1, MTR, MTRR, MTUS1, MVD, MXI1, MXRA7, MYBBP1A, MYG1, MYH10, MYH9, MYL12A, MYL5, MYLK, MYO19, MYO1B, MYO5A, MYO5C, MYOF, MYSM1, NAA15, NAA35, NADK2, NADSYN1, NANS, NAP1L1, NARF, NARS1, NASP, NAV2, NAXE, NBDY, NBEAL2, NBPF15, NCAPD3, NCF2, NCKIPSD, NCOA2, NCOA4, NCOR2, NCS1, NDFIP1, NDRG1, NDUFA12, NDUFA3, NDUFAF6, NDUFB9, NDUFS2, NDUFS5, NDUFS7, NEBL, NECAB2, NECTIN4, NEDD1, NEDD4L, NEDD9, NEIL1, NEK3, NELFCD, NEMF, NEMP2, NF2, NFATC1, NFE2L1, NFIA, NFIC, NFIX, NFRKB, NFYC, NGLY1, NHP2, NHSL3, NIP7, NIPAL1, NIPAL3, NLRC5, NME3, NMT1, NMT2, NMU, NOC2L, NOL8, NOMO3, NOP16, NOSTRIN, NPEPPS, NPLOC4, NPM1, NQO1, NR2C2AP, NRG4, NRXN3, NSD1, NSD2, NSMAF, NSUN4, NSUN7, NT5C2, NT5C3A, NT5DC2, NUCB2, NUCKS1, NUCLEOLIN, NUDC, NUDT5, NUDT6, NUF2, NUMA1, NUP58, OAS3, OAT, OBSCN, OCIAD1, OCIAD2, OGA, OGT, OLA1, OPA1, OS9, OSBP2, OSBPL5, OSBPL8, OSER1, OSMR, OTUD5, OXR1, P4HA3, P4HB, PABPC4, PACS2, PAFAH1B2, PALLD, PANK2, PAPOLA, PAPPA2, PARD6G, PARK7, PARP1, PARP10, PARP12, PARPBP, PAXIP1, PBX1, PBX3, PC, PCCB, PCDH1, PCDH9, PCMTD1, PCSK7, PCYT2, PDAP1, PDCD2, PDCD5, PDCD6IP, PDE4D, PDE4DIP, PDE6D, PDE7A, PDE8A, PDGFC, PDGFRL, PDHA1, PDIA3, PDIA4, PDLIM7, PDXK, PDZK1IP1, PEX13, PEX5, PFDN5, PFN1, PGD, PHAX, PHB1, PHF1, PHF20L1, PHGDH, PHLPP2, PHYKPL, PI4KB, PIAS1, PICALM, PID1, PIEZO1, PIGO, PIGS, PIGT, PIK3CB, PIK3CD, PKD1L2, PKD2, PKM, PLAA, PLAUR, PLCB1, PLCD4, PLEC, PLEK2, PLEKHA1, PLK1, PLOD2, PLOD3, PLS3, PLTP, PLXNB2, PMEPA1, PMS1, PNISR, PNN, POC1A, POFUT2, POLE3, POLE4, POLR1C, POLR1D, POLR1G, POLR2H, POLR3A, POLR3D, POLR3H, POMT2, POP4, PPA1, PPA2, PPCDC, PPDPF, PPFIBP1, PPFIBP2, PPIA, PPM1F, PPME1, PPOX, PPP1CA, PPP1R35, PPP2R1A, PPP2R2A, PPP2R5C, PPP4C, PPP4R1, PPP4R3B, PPP5C, PPT1, PRADC1, PRDX1, PRDX2, PRELID1, PRIMPOL, PRKACA, PRKAG2, PRKAR1B, PRKCQ, PRKCSH, PRKD2, PRMT2, PRMT7, PROM2, PROS1, PRPF38B, PRPF39, PRPF40A, PRPF8, PRRC2C, PRSS23, PSAP, PSMA3, PSMA4, PSMA5, PSMA7, PSMB4, PSMB5, PSMB6, PSMB8, PSMC5, PSMD1, PSMD11, PSMD13, PSMD2, PSMD4, PSMD6, PSMD7, PSME1, PSME3, PSMG2, PSMG4, PSPC1, PTDSS2, PTGR1, PTGS1, PTGS2, PTK2, PTP4A2, PTPRF, PTPRS, PUM1, PUM3, PWP1, PXN, PXYLP1, QKI, QSOX1, QSOX2, QTGAL, R3HCC1L, R3HDM1, RAB18, RAB1A, RAB21, RAB2A, RAB32, RAB34, RAB5B, RAB7A, RABGAP1L, RAC1, RAD1, RAD17, RAE1, RAET1L, RAF1, RAI14, RALGPS2, RAN, RANBP10, RANBP3, RANBP9, RANGAP1, RAP1A, RAP1B, RAPGEF1, RAPGEF2, RAPGEF3, RAPH1, RARG, RASSF5, RB1, RBBP5, RBBP7, RBCK1, RBIS, RBM17, RBM23, RBM25, RBM39, RBM42, RBM47, RBM4B, RCC1L, RCL1, RECQL5, REEP4, REEP5, RELCH, RETREG2, RETREG3, REV1, RFX1, RGL2, RGS12, RGS19, RGS3, RHBDL1, RHOBTB2, RHOU, RIOX2, RNF10, RNF123, RNF144B, RNF145, RNF181, RNF207, RNF217, RNF39, RNF40, RNH1, ROBO1, ROMO1, RP9, RPAP2, RPF2, RPGRIP1L, RPL10A, RPL11, RPL12, RPL14, RPL15, RPL18, RPL19, RPL22L1, RPL24, RPL27, RPL29, RPL30, RPL31, RPL34, RPL37, RPL37A, RPL38, RPL6, RPL7, RPL9, RPLP0, RPLP1, RPN1, RPN2, RPS14, RPS15, RPS16, RPS18, RPS19, RPS21, RPS23, RPS24, RPS25, RPS27, RPS27A, RPS28, RPS4X, RPS5, RPS6, RPS6KA3, RPS7, RPS9, RRAS2, RRM2, RRM2B, RRP7A, RRP9, RSBN1L, RTF1, RTKN, RTKN2, RTTN, RUFY1, RUNX2, RUSC1, RUSF1, RUVBL2, RWDD1, RXRA, S100A16, S100A2, S100A3, S100A4, S100A6, SACK1A, SACK1H, SAFB, SAFB2, SAP18, SAP30L, SART1, SAXO6, SCAMP2, SCAP, SCG5, SCML2, SCN3B, SCNN1G, SCOC, SCRN2, SDC3, SDCBP, SDF4, SDHB, SEC11A, SEC13, SEC61A2, SEC63, SEL1L3, SELENOT, SEM1, SEMA4B, SEMA4F, SENP2, SENP6, SEPTIN10, SEPTIN11, SEPTIN6, SEPTIN7, SEPTIN9, SERBP1, SERF1B, SERPINE2, SERPINF1, SET, SETBP1, SETD4, SETDB1, SF3B3, SFRP1, SFSWAP, SFXN3, SFXN4, SH2D4A, SH2D5, SH3D19, SH3KBP1, SHISA5, SHLD1, SHMT2, SHROOM2, SIAE, SIGIRR, SIL1, SIN3B, SIPA1L3, SIX1, SKA3, SLBP, SLC10A3, SLC12A6, SLC19A1, SLC20A2, SLC22A4, SLC22A5, SLC25A22, SLC25A37, SLC25A39, SLC25A5, SLC26A2, SLC27A5, SLC27A6, SLC33A2, SLC35B1, SLC35B4, SLC35D4, SLC37A2, SLC37A4, SLC38A1, SLC38A10, SLC38A2, SLC39A4, SLC39A7, SLC3A2, SLC44A2, SLC4A2, SLC50A1, SLC6A15, SLC71A2, SLC75A1, SLC7A7, SLC9D1, SLCO3A1, SLFN12, SLK, SLMAP, SLU7, SMAGP, SMARCA2, SMARCB1, SMC4, SMG1, SMIM13, SNAPC3, SNED1, SNRNP48, SNRNP70, SNRPA, SNRPD2, SNRPF, SNU13, SNX13, SNX22, SNX27, SNX7, SORBS1, SORBS3, SOX13, SP1, SP140L, SPAG1, SPAG7, SPATA6L, SPATS2L, SPC25, SPCS3, SPECC1, SPG11, SPG7, SPINT1, SPOCD1, SPTAN1, SPTBN1, SPTBN2, SQLE, SQSTM1, SREBF1, SRFBP1, SRGAP2C, SRM, SRP68, SRP72, SRPK1, SRPK2, SRPX2, SRRM2, SRRT, SRSF10, SRSF11, SRSF3, SRSF5, SS18L2, SSBP3, SSR3, SSR4, ST14, ST3GAL4, STAC, STAG2, STARD9, STIP1, STK16, STK17A, STK24, STMN3, STOML1, STOML2, STRAP, STT3B, STUB1, STX18, STX2, STX8, SUB1, SULF2, SUMF2, SWI5, SYK, SYNC, SYNE2, SYT8, SYTL5, TACC2, TADA3, TAF2, TAF5L, TAGLN, TAGLN2, TALDO1, TAOK2, TARBP1, TARBP2, TARS1, TASP1, TBC1D13, TBC1D23, TBCA, TBL1XR1, TCEA2, TCF7L2, TCP11L1, TCTN1, TECPR1, TELO2, TEP1, TESK2, TEX10, TFAP2A, TFAP4, TFPI, TGFBI, TGIF1, TGOLN2, THAP3, THAP8, THOC6, THOP1, THRA, THRAP3, TIAL1, TIMM17B, TIMM50, TIMP1, TJAP1, TKT, TLE2, TM7SF3, TM9SF4, TMA7, TMBIM6, TMED3, TMED9, TMEM120A, TMEM120B, TMEM126B, TMEM128, TMEM138, TMEM156, TMEM161A, TMEM164, TMEM184A, TMEM200B, TMEM219, TMEM220, TMEM222, TMEM230, TMEM254, TMEM267, TMEM39B, TMEM40, TMEM50A, TMEM50B, TMEM63B, TMEM79, TMOD1, TMPO, TMTC3, TMUB1, TNC, TNFAIP2, TNFAIP3, TNFAIP8, TNIP1, TNPO1, TNPO2, TNRC6B, TNS1, TNS2, TOE1, TOM1L1, TOMM20, TOMM7, TOP1, TOR1A, TOR1AIP1, TPGS2, TPI1, TPM1, TPM2, TPM4, TPP2, TPRG1, TRA2B, TRABD2A, TRAF3IP2, TRAF5, TRAM1, TRAM2, TRANK1, TRAPPC12, TRAPPC2, TRERF1, TRIM28, TRIM29, TRIM65, TRIO, TRMT1, TRMT112, TRMT2B, TRNAU1AP, TSC2, TSC22D3, TSEN54, TSGA10, TSPAN1, TSPAN18, TSR1, TSSC4, TSTD2, TTC8, TTLL12, TUBA1B, TUBA1C, TUBA4A, TUBB4B, TUBB6, TUBE1, TUBGCP4, TUBGCP5, TUBGCP6, TUT7, TVP23B, TWNK, TXN, TXNDC16, TXNDC17, TXNIP, TXNL4A, TXNRD2, TYMS, TYRO3, U2AF2, UBA5, UBA52, UBAC1, UBE2D3, UBE2J2, UBE2O, UBE2Q2, UBE2S, UBL5, UBQLN1, UBTF, UCHL5, UFC1, UFD1, UGDH, UGP2, UMPS, UNC45A, UNKL, UPF3A, UPF3B, UQCC1, UQCC2, UQCC6, UQCRB, UQCRC1, UQCRC2, UQCRQ, UROD, USP14, USP2, USP21, USP34, USP40, USP8, UTP15, UTP23, UXT, VARS1, VAT1, VCP, VDAC1, VDAC3, VEZT, VGLL4, VIM, VMA22, VPS13A, VPS25, VPS26C, VPS28, VPS37A, VPS39, VSIG10, VTA1, WARS1, WASHC2C, WDR11, WDR13, WDR90, WDR91, WDSUB1, WIPI2, WNK1, WRNIP1, WTIP, XPO6, XRCC3, XRCC5, XRCC6, XRN1, YBEY, YIF1A, YIF1B, YLPM1, YME1L1, YPEL1, YTHDC1, YTHDF2, YWHAB, YWHAZ, ZBED5, ZBTB12, ZBTB21, ZBTB25, ZBTB46, ZC3H3, ZDHHC16, ZDHHC18, ZDHHC4, ZDHHC7, ZDHHC8, ZEB1, ZEB2, ZFAND1, ZFAND5, ZFAND6, ZFR, ZFTRAF1, ZFYVE19, ZHX3, ZMYM2, ZMYND19, ZMYND8, ZNF333, ZNF346, ZNF451, ZNF483, ZNF496, ZNF518A, ZNF566, ZNF593, ZNF674, ZNF706, ZNF746, ZNF766, ZNF771, ZNF777, ZNF790, ZNG1F, ZNHIT1, ZNHIT3, ZRANB2, ZSCAN12, ZYX

Column: can-22-0446_table_s5_suppst5.xlsx-Table_S5_Patients_GDC0077-gene_name
Caption: Click here for additional data file
Genes (534): ABAT, ABCC6, ABHD11, ABHD2, ABI2, ABLIM1, ABLIM3, ABRACL, ABTB2, ACBD4, ACOT2, ACOX1, ACOX2, ACSF2, ACSL1, ACSM3, ADAMTSL4, ADGRA3, ADGRL1, AFDN, AFF4, AGPAT3, AKR1A1, AKR1C1, AKR1C3, AKR1E2, ALDH6A1, ALPL, ANKMY1, ANKRD17, ANKRD28, ANKS1B, ANXA10, AP1S2, APOM, ARHGEF10L, ARHGEF39, ARHGEF40, ARMC6, ASAH1, ASAH2B, ASPDH, ATAD2, ATP8B4, B4GALNT4, B4GALT5, B9D1, BACE1, BBOF1, BCAR3, BCAT2, BCL6, BDH1, BDP1, BIRC6, BLVRA, BMPER, BPHL, BRF1, BSG, C12orf43, C3, CA2, CALD1, CAPN12, CARMIL3, CBARP, CBR1, CBR4, CCDC150, CCDC18, CCDC73, CCDC91, CCNB2, CCNE2, CCNG1, CD14, CD2BP2, CD37, CD72, CDC25C, CDC42BPG, CDH23, CDHR2, CDHR5, CENPU, CEP170, CFAP57, CFL2, CGREF1, CHI3L2, CHID1, CHRNE, CKAP5, CLCN5, CLEC1B, CLIP1, CMTM7, CNIH2, COG2, COMMD10, COQ6, CPT2, CROCC2, CRTAP, CSAD, CSTPP1, CTDSP1, CTPS1, CTSL, CTTNBP2, CUL7, CYB5R2, CYP2A7, CYP2D7, CYP3A5, CYP4A22, CYREN, DCAF1, DCAF13, DCAF6, DCDC1, DCPS, DDB1, DEAF1, DENND2B, DGAT2, DHODH, DLC1, DLEC1, DMD, DNAH6, DNAJA4, DNAJC16, DNAJC17, DNAJC28, DOCK1, DOK4, DPCD, DRG2, DST, DYNC2I2, DYNC2LI1, ECE1, EGFL7, EHBP1, EHHADH, EIF2A, EIF2AK4, EIF4G1, ENO3, ENOSF1, EPS8, ESPL1, ESYT2, ETS1, EVI5, EXOC1, EXOC4, F12, F7, F8, FAAP20, FAM111A, FAM13A, FAM151A, FAM177B, FAM20A, FAM81A, FANCA, FANCC, FARP2, FASN, FBXL5, FBXO2, FGD4, FIRRM, FKRP, FMO5, FNDC5, FOXJ3, FOXM1, FUNDC2, FYN, G6PD, GAS2, GATM, GCDH, GK, GLYCTK, GOLGA2, GPAM, GPER1, GPLD1, GPRC5C, GPSM2, GPT, GRAMD4, GRHL1, GRIN2A, GRIN3A, GRK6, GSN, GTF2I, GUCD1, H2AZ1, H2AZ2, HAAO, HAGHL, HAL, HCN3, HGF, HIP1R, HLF, HMGB1, HNF1A, HNRNPA2B1, HPS3, HSD17B6, HYI, IARS1, ICAM3, IDUA, IGF1R, IGSF1, IL18BP, IL7, ILF3, IMP4, ING5, INHBA, INPP5B, INTS8, ITFG2, ITGA7, ITGAL, ITGB3BP, ITPRID2, IVD, JMJD4, KANSL1L, KBTBD11, KDM8, KIAA1217, KIF20A, KIFC3, KIN, KLC4, KNL1, KNTC1, LCORL, LDLRAD4, LEAP2, LIN54, LITAF, LLGL2, LONP2, LPCAT3, LRRC20, LTA4H, LTF, LTK, LXN, LYRM1, MACROH2A2, MAP2K1, MAP2K6, MAP3K12, MAP3K13, MAP3K7CL, MAPKAPK3, MARCHF7, MASP1, MAST4, MASTL, MBNL3, METRNL, METTL9, MGST2, MIA2, MICU1, MPDZ, MPST, MPV17, MROH8, MRPL43, MRTO4, MT1F, MTBP, MTHFD2L, MYLK, MYO1B, MYO1C, MYO7A, MYRIP, NADK, NANS, NAT1, NCALD, NCOR1, NEDD4, NEK1, NFATC2, NGEF, NHSL1, NINL, NIT1, NKD1, NME5, NMT2, NNMT, NOMO1, NPEPPS, NPIPB12, NPRL3, NPW, NR1H3, NR1I3, NR3C1, NRDE2, NT5DC2, NTHL1, NUP88, OCIAD1, ORMDL2, OXLD1, OXR1, PAFAH1B3, PAK2, PATJ, PBLD, PC, PCNX4, PCSK7, PDCD11, PDE4B, PDE8A, PDIA3, PDXK, PDZK1, PEMT, PGLYRP2, PHB1, PHF8, PHGDH, PHYKPL, PIAS1, PIGS, PIK3C2G, PIK3R1, PIPOX, PLA2G15, PLB1, PLEKHA5, PLGLB1, PLXNA2, PMEL, POSTN, PPID, PRG4, PRKRA, PRODH2, PRXL2B, PSEN2, PSMC3IP, PTGR1, PZP, RAD54L, RAN, RAPGEF2, RAPGEF4, RASA1, RBBP4, RBFOX2, RBM45, RCN3, RELB, RELL1, RERE, RGN, RGPD3, RGS12, RHBG, RHEB, RIC3, RIPOR3, RNF185, RPL12, RPL15, RPL19, RPS27A, RTL8A, RUVBL1, SAMD14, SART1, SCG5, SDS, SEC14L3, SEC61A2, SEMA4G, SETDB1, SFT2D1, SH3D19, SHBG, SHD, SHLD2, SHMT2, SIDT2, SIGIRR, SIVA1, SKAP1, SLC15A1, SLC19A1, SLC1A2, SLC20A2, SLC23A1, SLC25A13, SLC26A1, SLC27A5, SLC29A2, SLC2A9, SLC30A10, SLC35G1, SLC37A4, SLC39A11, SLC39A14, SLC41A2, SLC41A3, SLC46A1, SLC49A3, SLC4A8, SLC51A, SLC5A9, SLC66A2, SLC71A2, SLC75A1, SLC7A9, SLC9D1, SLCO2B1, SMG1, SNAP47, SNX21, SP2, SPAG16, SPAG17, SPART, SPC25, SPG7, SPHK2, SPON2, SPPL2A, SPRY4, SPTBN1, SRSF7, SSU72, ST3GAL1, ST6GAL1, STAB1, STAB2, STAG2, STON2, STRADB, STX1B, SUGCT, SULF2, SVIP, SYNE1, SYNE2, TAGLN, TANC2, TBL1X, TEF, TENM1, TFF3, TGFBR3, TGFBR3L, TH, THBS2, THPO, THSD7A, TICRR, TIMP1, TLE1, TLN2, TLR2, TMED3, TMEM147, TMEM164, TMEM165, TMEM186, TMEM63B, TMEM87A, TMOD1, TMT1A, TNR, TNS1, TP53I13, TPRG1, TPST2, TRABD, TRAPPC12, TREH, TRIM14, TRIM29, TRMT112, TRMU, TSHZ2, TSPAN9, TTC39C, TTC8, TUBGCP4, TXN, TXNDC17, TYMS, UBA5, UBTF, UGP2, UNG, USP32, UTRN, VIL1, VIPR1, VPS26C, WDPCP, WDR54, XRCC5, YWHAE, ZNF135, ZNF224, ZNF267, ZNF532, ZNF771, ZP3, ZPR1

Column: can-22-0446_figure_s1-s6_suppsf1-sf6.pdf-3-Unnamed_0; can-22-0446_figure_s1-s6_suppsf1-sf6.pdf-4-Unnamed_0
Caption: Click here for additional data file
Genes (8): CELF1, HNRNPC, PTBP1, SRSF1, SRSF10, SRSF2, SRSF3, SRSF7
